Paper: PMC12900745
Source: Rummagene, which extracts columns of genes from supplementary tables. Genes are given as human symbols even where the study used another organism, and not in the table's order.

Column: 24946FigS1-6-TabS1-6-new.docx-0-Gene
Genes (7): DSG2, GAPDH, GJB3, IGF2BP1, METTL3, PLEKHS1, VNN1

Column: 24946FigS1-6-TabS1-6-new.docx-2-Gene
Genes (10): CELSR1, DSC3, DSG2, FAT2, FXYD3, GJB3, IGLL5, ITGA2, ITGB6, ST14

Column: 24946FigS1-6-TabS1-6-new.docx-3-Gene
Genes (12): BEST4, BPIFB1, CCL28, CHRNG, DIO1, KLRC2, MROH2A, PIK3CG, PLEKHS1, SRMS, ST6GALNAC1, VNN1

Column: 24946FigS1-6-TabS1-6-new.docx-3-Gene_1
Genes (11): AGMO, ALPK3, CPA4, DTNA, EFR3B, FGD2, HSPA1A, LTB4R, MGP, PLAAT2, VNN2
